Paper: PMC8616319
Gene lists read by software from the paper's tables and supplementary files (Rummagene). Names were converted to human gene symbols, whatever the organism studied; row order is not kept.

Column: cells-10-02826.nxml--Markers
Caption: bridges the relationship between CSCs and dormant cancer cells. Current well-recognized biomarkers of CSCs (**Table 1**)  Typical biomarkers of cancer stem cells in solid tumorsSurface MarkersCD24CD44CD90CD133CD166EpCAMCXCR4LGR5Intracellular MarkersALDHNanogOct-3/4SOX2Notch
Genes (8): CD44 SOX2 LGR5 ALCAM CD24 PROM1 THY1 CXCR4
